Paper: PMC6380062
Gene lists read by software from the paper's tables and supplementary files (Rummagene). Names were converted to human gene symbols, whatever the organism studied; row order is not kept.

Column: 12870_2019_Article_1670.nxml--Abbreviation
Caption: glucose, amino acid and fatty acid metabolism. As shown in Fig. 7 and Table **3**  Stress-induced DMGs involved in metabolism processes and their demethylated types in soybeanHKGPIPFKaceECSIDHOGDHACACAfabDALTglyAGLDCAMTcysKmetEDNMT1OTCGSRFNR
Genes (11): ACACA AMT CS DNMT1 GLDC GPI GPT GSR MCAT OGDH OTC
